Paper: PMC7031047
Source: Rummagene, which extracts columns of genes from supplementary tables. Genes are given as human symbols even where the study used another organism, and not in the table's order.

Column: NIHMS1546343-supplement-sup_tables.xlsx-SupplementaryTable1-Gene_names
Caption: spectrometry using stable isotope labeling by amino acids in cells (SILAC) (Fig. 2a and **Supplementary Table 1**)
Genes (1022): AARS1 ABCB10 ABCE1 ABCF1 ABCF2 ABCF3 ABHD16A ACACA ACBD3 ACIN1 ACLY ACO1 ACOT7 ACOT9 ACSL3 ACSS2 ACTG1 ACTN4 ACTR2 ADAR ADH5 ADK ADNP AFG3L2 AGL AGPS AHCTF1 AHCY AHNAK AHSA1 AIFM1 AKAP8 AKAP8L AKR1C2 ALDH18A1 ALDH9A1 ALDOA ALDOC ALYREF ANAPC1 ANK1 ANKHD1 ANKRD17 ANKRD28 ANP32A ANXA1 ANXA11 AP1G1 AP2A1 AP2B1 AP2M1 AP3B1 AP3M1 APEH APEX1 API5 APRT AQR ARAP1 ARCN1 ARF4 ARFGAP1 ARFGAP2 ARHGDIA ARHGEF1 ARHGEF2 ARL8B ARPC2 ASNS ATAD3A ATG7 ATIC ATP13A1 ATP1A1 ATP2A2 ATP5PB ATP6V1A ATP6V1B2 ATP6V1H ATPAF1 ATXN2L AUP1 BCAP31 BCAT1 BCCIP BCLAF1 BIRC6 BLVRA BLVRB BMS1 BOP1 BPNT1 BRIX1 BROX BTF3 BTK BUB3 BYSL BZW2 C1orf35 CACYBP CAD CALR CAP1 CAPN1 CAPRIN1 CAPZA1 CAPZB CARM1 CAT CBS CCAR2 CCDC9 CCNT1 CCT2 CCT3 CCT4 CCT5 CCT6A CCT7 CCT8 CDC27 CDC37 CDC73 CDK6 CDK9 CEBPZ CELF1 CELF2 CFL1 CHAF1B CHD1 CHD4 CHERP CHORDC1 CHTOP CKAP5 CLIC1 CLTC CLUH CMAS CMTR1 CNBP CNDP2 CNOT1 COLGALT1 COPA COPB1 COPB2 COPG1 COPS5 COPZ1 CORO1A CORO1B CORO1C CORO2A CORO7 COTL1 CPNE1 CPNE3 CPSF1 CPSF3 CPSF6 CPSF7 CPT1A CRNKL1 CSDE1 CSE1L CSK CSTF2 CSTF2T CSTF3 CTH CTPS1 CUL1 CUL3 CUL4A CYB5R3 CYCS CYRIB DARS1 DAZAP1 DCAF13 DCAF7 DDB1 DDI2 DDOST DDX1 DDX10 DDX17 DDX18 DDX21 DDX23 DDX24 DDX27 DDX39A DDX39B DDX47 DDX49 DDX5 DDX50 DDX51 DDX52 DDX54 DDX56 DDX6 DHCR7 DHX15 DHX16 DHX29 DHX30 DHX36 DHX38 DHX8 DHX9 DIMT1 DIS3 DKC1 DLAT DLD DNAJC11 DNAJC2 DNM2 DNMT1 DNTTIP2 DOCK11 DOCK8 DPM1 DPP3 DRG1 DYNC1H1 DYNC1I2 EBNA1BP2 EDC4 EDF1 EEF1G EEF2 EFTUD2 EIF2A EIF2D EIF2S1 EIF2S2 EIF3A EIF3B EIF3D EIF3E EIF3F EIF3G EIF3I EIF3J EIF3L EIF3M EIF4A1 EIF4A2 EIF4A3 EIF4B EIF4G1 EIF4G2 EIF4H EIF5 EIF5B EIF6 ELAC2 ELAVL1 ELOB ELP3 EMC1 EML4 ENO1 EPB41 EPRS1 ERAL1 ERCC2 ERLIN2 ESYT1 ESYT2 ETF1 ETFB EWSR1 EXOSC10 EXOSC2 EZR FADS1 FAF1 FANCI FARSB FASN FASTKD2 FASTKD4 FASTKD5 FBL FDPS FEN1 FERMT3 FIP1L1 FKBP4 FKBP5 FKBP8 FLII FLNA FLNC FLOT1 FLOT2 FSCN1 FUBP1 FUBP3 FUS FXR1 FYTTD1 G3BP1 G3BP2 G6PD GALNT2 GANAB GAPDH GAR1 GART GATD3 GCN1 GDI2 GEMIN4 GEMIN5 GET4 GFPT1 GGCT GHITM GLO1 GLRX3 GMPS GNAI2 GNB1L GNE GNL2 GNL3 GPATCH8 GPI GRSF1 GSPT1 GSR GSTP1 GTF3C5 GTPBP1 GTPBP4 GUF1 H1-2 H1-5 H4C1 HACD3 HAT1 HBE1 HBG2 HBS1L HBZ HCFC1 HDAC1 HDLBP HEATR1 HK1 HMBS HMGCS1 HNRNPA0 HNRNPA2B1 HNRNPA3 HNRNPAB HNRNPC HNRNPD HNRNPDL HNRNPF HNRNPH1 HNRNPH2 HNRNPH3 HNRNPK HNRNPL HNRNPM HNRNPR HNRNPU HNRNPUL1 HSD17B10 HSD17B11 HSD17B4 HSP90AA1 HSP90AB1 HSP90B1 HSPA14 HSPA1A HSPA4 HSPA4L HSPA5 HSPA8 HSPH1 HUWE1 HYOU1 IARS1 IDE IGF2BP1 IGF2BP2 IGF2BP3 IGF2R ILF2 ILF3 IMMT IPO5 IPO7 IQGAP1 ISOC1 KARS1 KDM1A KHDRBS1 KHSRP KIF11 KIF2A KIF2C KIF4A KIF5B KPNB1 KRR1 KYAT3 LARP1 LARP4B LARP7 LARS1 LAS1L LASP1 LBR LDHA LDHB LGALS1 LIG1 LIG3 LIN28B LMAN1 LMNA LMNB1 LRBA LRPPRC LRRC47 LRRC59 LSM2 LTA4H LTV1 LUC7L2 LUC7L3 MAP4 MAPK1 MAT2A MATR3 MBNL1 MCCC1 MCM2 MCM3 MCM4 MCM5 MCM6 MCM7 MDH1 MDN1 MFN2 MKRN2 MLEC MOGS MOV10 MPP1 MRPL13 MRPL16 MRPL2 MRPL37 MRPL41 MRPL45 MRPS15 MRPS23 MRPS5 MRPS7 MRPS9 MRTO4 MSH2 MSH6 MSN MT-CO2 MTA2 MTHFD1 MTREX MVD MYBBP1A MYDGF MYH10 MYH9 NAA15 NAA25 NAA50 NACA NAE1 NARS1 NASP NAT10 NBAS NDC1 NEMF NGLY1 NIFK NKRF NMD3 NMT1 NNT NOA1 NOB1 NOC2L NOL10 NOL11 NOL6 NOLC1 NONO NOP14 NOP2 NOP56 NOP58 NPEPPS NPM1 NRDC NSA2 NSF NSUN2 NSUN5 NUCLEOLIN NUDC NUDCD1 NUMA1 NUP133 NUP155 NUP160 NUP188 NUP205 NUP210 NUP214 NUP37 NUP88 NUP93 NUP98 NXF1 OGT OLA1 OSBP OTUB1 OXNAD1 OXSR1 P4HB PA2G4 PAAF1 PABPC1 PABPC4 PABPN1 PAFAH1B1 PAICS PAPOLA PARN PARP1 PC PCBP1 PCNA PCYT2 PDAP1 PDCD11 PDCD6IP PDIA3 PDIA4 PDIA6 PDLIM5 PDLIM7 PEBP1 PES1 PFAS PFKL PFKM PFKP PFN1 PGAM5 PGD PGK1 PGM2 PGM3 PHB1 PHB2 PHF5A PICALM PITHD1 PKLR PKM PKN1 PLAA PLK1 PLRG1 PNN PNO1 PNP POLD1 POLDIP2 POLDIP3 POLR2A POLR2B POLR2H POLR3B POP1 POR PPA1 PPAN PPAT PPIA PPIB PPIG PPIL1 PPIL2 PPIL4 PPIP5K2 PPM1F PPOX PPP2CA PPP4C PPP6C PPWD1 PRDX1 PRDX2 PRDX6 PREP PRKCB PRKDC PRMT1 PRMT3 PRMT5 PRP4K PRPF19 PRPF31 PRPF40A PRPF6 PRPF8 PRPS1 PRPSAP2 PSAT1 PSMA1 PSMA4 PSMA6 PSMB5 PSMB6 PSMC2 PSMD1 PSMD12 PSMD13 PSMD14 PSMD2 PSMD3 PSMD6 PSMF1 PSMG1 PSPC1 PTBP1 PTBP3 PTCD3 PTPN1 PTPRC PTRH2 PUF60 PURA PWP2 PYCR2 RAB10 RAB14 RAB1A RAB1B RAB21 RAB35 RAB3GAP1 RAB3GAP2 RAB5C RAB6A RAB7A RAB8A RAC2 RACK1 RAD50 RAE1 RALB RALY RAN RANBP1 RANBP2 RAP1B RARS1 RAVER1 RBBP4 RBBP5 RBBP6 RBM10 RBM12 RBM12B RBM14 RBM15 RBM17 RBM19 RBM22 RBM25 RBM26 RBM28 RBM3 RBM39 RBM5 RBM6 RBMX RCC1 RCC2 RCL1 RECQL RELA RHEB RHOG RNH1 RNMT RNPEP RO60 RPA1 RPF2 RPL10 RPL10A RPL11 RPL12 RPL13 RPL14 RPL15 RPL18 RPL18A RPL19 RPL21 RPL23 RPL23A RPL24 RPL27 RPL27A RPL28 RPL29 RPL3 RPL30 RPL31 RPL34 RPL35 RPL35A RPL37A RPL4 RPL5 RPL6 RPL7 RPL7A RPL8 RPL9 RPN1 RPN2 RPP30 RPS10 RPS11 RPS12 RPS13 RPS14 RPS15 RPS15A RPS16 RPS18 RPS19 RPS2 RPS20 RPS23 RPS24 RPS25 RPS27 RPS3 RPS3A RPS4X RPS5 RPS6 RPS7 RPS8 RPS9 RRM1 RRM2 RRP12 RRP1B RRP9 RSL1D1 RTCB RUVBL1 RUVBL2 SACK1A SACM1L SAE1 SAFB SAFB2 SAMM50 SAP18 SARNP SART1 SBDS SBNO1 SDHA SEC13 SEC22B SEC23B SEC24A SEC24C SEC31A SEC61A1 SEC63 SEH1L SELENBP1 SERBP1 SERPINB1 SERPINB6 SERPINB9 SERPINH1 SF1 SF3A1 SF3A3 SF3B1 SF3B2 SF3B3 SFPQ SFXN1 SLC1A5 SLC25A1 SLC25A11 SLC25A13 SLC25A21 SLC25A3 SLC25A5 SLC25A6 SLC2A1 SLIRP SLTM SMARCA4 SMARCA5 SMARCAD1 SMC3 SMC4 SMCHD1 SMPD4 SMU1 SND1 SNRNP200 SNRNP70 SNRPA SNRPD1 SNRPD2 SNRPD3 SNRPF SON SORD SPCS2 SPCS3 SPEN SRM SRP68 SRP72 SRPK1 SRPRA SRPRB SRRM1 SRRM2 SRRT SRSF1 SRSF10 SRSF11 SRSF2 SRSF3 SRSF4 SRSF5 SRSF6 SRSF7 SRSF9 SSB SSR4 SSRP1 STAT1 STAT3 STAT5A STAU2 STRAP STRBP STT3A STT3B STXBP3 SUB1 SUGP2 SUGT1 SUPT16H SUPT5H SUPT6H SYNCRIP SYNGR2 TAF15 TAGLN2 TALDO1 TARDBP TARS1 TBCB TBCD TBL1XR1 TBL2 TBL3 TCERG1 TCOF1 TCP1 TECR TES TFAM TFRC TGM2 THOC6 THRAP3 TIAL1 TIPRL TK1 TKT TLN1 TMED10 TMEM33 TNIK TNPO1 TOMM40 TOP2A TOP2B TOP3B TPP2 TRA2B TRIM25 TRIM28 TRIM56 TRIP6 TRMT2A TSR1 TTC27 TTLL12 TUBA1B TUBB TXN TXNL1 TXNRD2 U2AF2 U2SURP UAP1 UBA1 UBA2 UBAP2L UBR4 UBR5 UFD1 UGGT1 UGP2 UNC13D UNC45A UPF1 UQCRC2 URB1 URB2 USO1 USP10 USP14 USP15 USP39 USP5 USP7 UTP14A UTP15 UTP20 UTP25 UTP6 VARS1 VAT1 VCL VCP VDAC1 VDAC2 VDAC3 VIM VPS26A VPS29 VTA1 WARS1 WDHD1 WDR1 WDR12 WDR18 WDR3 WDR36 WDR4 WDR43 WDR46 WDR5 WDR75 WDR77 XPO1 XPO5 XPO7 XPOT XRCC5 XRCC6 XRN2 YARS1 YBX1 YBX3 YKT6 YTHDC1 YTHDF2 YTHDF3 YWHAB YWHAE YWHAG YWHAH YWHAZ ZC3H11A ZC3H14 ZC3H18 ZC3HAV1 ZC3HC1 ZFR ZMPSTE24 ZNF326 ZNF638 ZRANB2

Column: NIHMS1546343-supplement-sup_tables.xlsx-SupplementaryTable2-target_id
Caption: spectrometry using stable isotope labeling by amino acids in cells (SILAC) (Fig. 2a and **Supplementary Table 1**)
Genes (1111): AARS1 ABCB10 ABCE1 ABCF1 ABCF2 ABCF3 ABHD16A ACBD3 ACIN1 ACLY ACO1 ACOT7 ACOT9 ACSL3 ACSS2 ACTG1 ACTN4 ACTR2 ADAR ADH5 ADK ADNP AFG3L2 AGL AGPS AHCTF1 AHCY AHNAK AHSA1 AIFM1 AKAP8 AKAP8L AKR1C2 ALDH18A1 ALDH9A1 ALDOA ALDOC ALYREF ANAPC1 ANK1 ANKHD1 ANKRD17 ANKRD28 ANP32A ANXA1 ANXA11 ANXA2 AP1G1 AP2A1 AP2B1 AP2M1 AP3B1 AP3M1 APEH APEX1 API5 APRT AQR ARAP1 ARCN1 ARF1 ARF3 ARF4 ARFGAP1 ARFGAP2 ARHGDIA ARHGEF1 ARHGEF2 ARL8B ARPC2 ARPC4 ARPC4-TTLL3 ASNS ATAD3A ATG7 ATIC ATP13A1 ATP1A1 ATP2A2 ATP5MF-PTCD1 ATP5PB ATP6V1A ATP6V1B2 ATP6V1H ATPAF1 ATXN2L AUP1 BCAP31 BCAT1 BCCIP BCLAF1 BIRC6 BLVRA BLVRB BMS1 BOLA2 BOLA2B BOP1 BPNT1 BRIX1 BROX BTF3 BTK BUB3 BYSL BZW2 CACYBP CAD CALR CAP1 CAPN1 CAPRIN1 CAPZA1 CAPZB CARM1 CAT CBS CCAR2 CCDC9 CCNT1 CCT2 CCT3 CCT4 CCT5 CCT6A CCT7 CCT8 CDC27 CDC37 CDC73 CDK6 CDK9 CEBPZ CELF1 CELF2 CFL1 CHAF1B CHD1 CHD4 CHERP CHORDC1 CHTOP CKAP5 CLIC1 CLTC CLUH CMAS CMTR1 CNBP CNDP2 CNOT1 COLGALT1 COPA COPB1 COPB2 COPG1 COPS5 COPZ1 CORO1A CORO1B CORO1C CORO2A CORO7 COTL1 CPNE1 CPNE3 CPSF1 CPSF3 CPSF6 CPSF7 CPT1A CRNKL1 CSDE1 CSE1L CSK CSTF2 CSTF2T CSTF3 CTH CTPS1 CUL1 CUL3 CUL4A CYB5R3 CYCS CYRIB DARS1 DAZAP1 DCAF13 DCAF7 DDB1 DDI2 DDOST DDX1 DDX10 DDX17 DDX18 DDX19A DDX19B DDX21 DDX23 DDX24 DDX27 DDX39A DDX39B DDX3X DDX3Y DDX47 DDX49 DDX5 DDX50 DDX51 DDX54 DDX56 DDX6 DHCR7 DHX15 DHX16 DHX29 DHX30 DHX36 DHX38 DHX8 DHX9 DIMT1 DIS3 DKC1 DLAT DLD DNAJC11 DNAJC2 DNM2 DNMT1 DNTTIP2 DOCK11 DOCK8 DPM1 DPP3 DRG1 DYNC1H1 DYNC1I2 EBNA1BP2 ECPAS EDC4 EDF1 EEF1A1 EEF1G EEF2 EFTUD2 EIF2A EIF2D EIF2S1 EIF2S2 EIF2S3 EIF2S3B EIF3A EIF3B EIF3C EIF3CL EIF3D EIF3E EIF3F EIF3G EIF3H EIF3I EIF3J EIF3L EIF3M EIF4A1 EIF4A2 EIF4A3 EIF4B EIF4G1 EIF4G2 EIF4H EIF5 EIF5A EIF5A2 EIF5AL1 EIF5B EIF6 ELAC2 ELAVL1 ELOB ELP3 EMC1 EML4 ENO1 EPB41 EPRS1 ERAL1 ERCC2 ERLIN2 ESYT1 ESYT2 ETF1 ETFB EWSR1 EXOSC10 EXOSC2 EZR FADS1 FAF1 FANCI FARSB FASN FASTKD2 FASTKD4 FASTKD5 FBL FDPS FEN1 FERMT3 FIP1L1 FKBP4 FKBP5 FKBP8 FLII FLNA FLNC FLOT1 FLOT2 FMC1-LUC7L2 FSCN1 FUBP1 FUBP3 FUS FXR1 FYTTD1 G3BP1 G3BP2 G6PD GALNT2 GANAB GAPDH GAR1 GARS1 GART GATD3 GCN1 GDI2 GEMIN4 GEMIN5 GET4 GFPT1 GGCT GHITM GLO1 GLRX3 GML GMPS GNAI2 GNB1L GNE GNL2 GNL3 GPATCH8 GPI GRSF1 GSPT1 GSR GSTP1 GTF3C5 GTPBP1 GTPBP4 GUF1 H1-2 H1-5 H2BC1 H2BC12 H2BC12L H2BC13 H2BC15 H2BC18 H2BC4 H2BC5 H3-3A H3-3B H3-4 H3-5 H3C15 H4C14 H4C15 HACD3 HAT1 HBE1 HBG2 HBS1L HBZ HCFC1 HDAC1 HDLBP HEATR1 HK1 HMBS HMGCS1 HNRNPA0 HNRNPA1 HNRNPA1L2 HNRNPA2B1 HNRNPA3 HNRNPAB HNRNPC HNRNPD HNRNPDL HNRNPF HNRNPH1 HNRNPH2 HNRNPH3 HNRNPK HNRNPL HNRNPLL HNRNPM HNRNPR HNRNPU HNRNPUL1 HNRNPUL2 HSD17B10 HSD17B11 HSD17B4 HSP90AA1 HSP90AB1 HSP90B1 HSPA14 HSPA1A HSPA4 HSPA4L HSPA5 HSPA8 HSPH1 HUWE1 HYOU1 IARS1 IDE IGF2BP1 IGF2BP2 IGF2BP3 IGF2R IGSF9B ILF2 ILF3 IMMT IPO5 IPO7 IQGAP1 ISOC1 KARS1 KDM1A KHDRBS1 KHSRP KIF11 KIF2A KIF2C KIF4A KIF5B KPNA2 KPNB1 KRABD2 KRR1 KYAT3 LARP1 LARP4B LARP7 LARS1 LAS1L LASP1 LBR LDHA LDHB LGALS1 LIG1 LIG3 LIN28B LMAN1 LMNA LMNB1 LRBA LRPPRC LRRC47 LRRC59 LSM2 LTA4H LTV1 LUC7L3 MAP4 MAPK1 MARS1 MAT2A MATR3 MBNL1 MCCC1 MCM2 MCM3 MCM4 MCM5 MCM6 MCM7 MDH1 MDN1 MFN2 MKRN2 MLEC MOGS MOV10 MPP1 MRPL12 MRPL13 MRPL16 MRPL2 MRPL37 MRPL41 MRPS15 MRPS23 MRPS5 MRPS7 MRPS9 MRTO4 MSH2 MSH6 MSI2 MSN MTA2 MTHFD1 MTREX MVD MYBBP1A MYDGF MYH10 MYH9 NAA10 NAA11 NAA15 NAA25 NAA50 NACA NAE1 NARS1 NASP NAT10 NBAS NDC1 NEMF NGLY1 NIFK NKRF NMD3 NMT1 NNT NOA1 NOB1 NOC2L NOL10 NOL11 NOL6 NOLC1 NOMO1 NOMO3 NONO NOP14 NOP2 NOP56 NOP58 NPEPPS NPM1 NRDC NSA2 NSF NSUN2 NSUN5 NUCLEOLIN NUDC NUDCD1 NUMA1 NUP133 NUP155 NUP160 NUP188 NUP205 NUP210 NUP214 NUP37 NUP88 NUP93 NUP98 NXF1 OGT OLA1 OSBP OTUB1 OXNAD1 OXSR1 P4HB PA2G4 PAAF1 PABPC1 PABPC4 PABPN1 PAFAH1B1 PAICS PAPOLA PARN PARP1 PC PCBP1 PCNA PCYT2 PDAP1 PDCD11 PDCD6IP PDIA3 PDIA4 PDIA6 PDLIM5 PDLIM7 PEBP1 PES1 PFAS PFKL PFKM PFKP PFN1 PGAM5 PGD PGK1 PGM2 PGM3 PHB1 PHB2 PHF5A PICALM PITHD1 PKLR PKM PKN1 PLAA PLK1 PLRG1 PNN PNO1 PNP POLD1 POLDIP2 POLDIP3 POLR2A POLR2B POLR2H POLR3B POP1 POR POU2F2 PPA1 PPAN PPAT PPIA PPIB PPIG PPIL1 PPIL2 PPIL4 PPIP5K2 PPM1F PPOX PPP2CA PPP4C PPP6C PPWD1 PRDX1 PRDX2 PRDX6 PREP PRKCB PRKDC PRMT1 PRMT3 PRMT5 PRP4K PRPF19 PRPF31 PRPF40A PRPF6 PRPF8 PRPS1 PRPSAP2 PSAT1 PSMA1 PSMA4 PSMA6 PSMA7 PSMA8 PSMB5 PSMB6 PSMC2 PSMD1 PSMD12 PSMD13 PSMD14 PSMD2 PSMD3 PSMD6 PSMF1 PSMG1 PSPC1 PTBP1 PTBP3 PTCD1 PTCD3 PTPN1 PTPRC PTRH2 PUF60 PURA PWP2 PYCR2 QARS1 RAB10 RAB11A RAB11B RAB14 RAB1A RAB1B RAB21 RAB2A RAB35 RAB3GAP1 RAB3GAP2 RAB5C RAB6A RAB7A RAB8A RAC2 RACK1 RAD50 RAE1 RALB RALY RAN RANBP1 RANBP2 RAP1B RARS1 RAVER1 RBBP4 RBBP5 RBBP6 RBM10 RBM12 RBM12B RBM14 RBM15 RBM17 RBM19 RBM22 RBM25 RBM26 RBM28 RBM3 RBM39 RBM4 RBM4B RBM5 RBM6 RBMX RCC1 RCC2 RCL1 RECQL RELA RHEB RHOG RHOT1 RNH1 RNMT RNPEP RO60 RPA1 RPF2 RPL10 RPL10A RPL11 RPL12 RPL13 RPL13A RPL14 RPL15 RPL18 RPL18A RPL19 RPL21 RPL23 RPL23A RPL24 RPL26 RPL26L1 RPL27 RPL27A RPL28 RPL29 RPL3 RPL30 RPL31 RPL34 RPL35 RPL35A RPL36A RPL36A-HNRNPH2 RPL37A RPL4 RPL5 RPL6 RPL7 RPL7A RPL8 RPL9 RPLP0 RPN1 RPN2 RPP30 RPS10 RPS11 RPS12 RPS13 RPS14 RPS15 RPS15A RPS16 RPS18 RPS19 RPS2 RPS20 RPS23 RPS24 RPS25 RPS27 RPS27A RPS3 RPS3A RPS4X RPS5 RPS6 RPS7 RPS8 RPS9 RPSA RRM1 RRM2 RRP12 RRP1B RRP9 RSL1D1 RTCB RUVBL1 RUVBL2 SACK1A SACM1L SAE1 SAFB SAFB2 SAMM50 SAP18 SARNP SARS1 SART1 SBDS SBNO1 SDHA SEC13 SEC22B SEC23B SEC24A SEC24C SEC31A SEC61A1 SEC63 SEH1L SELENBP1 SEMA4B SERBP1 SERPINB1 SERPINB6 SERPINB9 SERPINH1 SF1 SF3A1 SF3A3 SF3B1 SF3B2 SF3B3 SFPQ SFXN1 SLC1A5 SLC25A1 SLC25A10 SLC25A11 SLC25A13 SLC25A18 SLC25A21 SLC25A22 SLC25A3 SLC25A5 SLC25A6 SLC2A1 SLC2A14 SLC2A3 SLIRP SLTM SMARCA4 SMARCA5 SMARCAD1 SMC3 SMC4 SMCHD1 SMPD4 SMU1 SND1 SNRNP200 SNRNP70 SNRPA SNRPB SNRPD1 SNRPD2 SNRPD3 SNRPF SNRPG SNRPN SON SORD SPCS2 SPCS3 SPEN SRM SRP68 SRP72 SRPK1 SRPRA SRPRB SRRM1 SRRM2 SRRT SRSF1 SRSF10 SRSF11 SRSF2 SRSF3 SRSF4 SRSF5 SRSF6 SRSF7 SRSF9 SSB SSR4 SSRP1 ST13 STAT1 STAT3 STAT5A STAU2 STRAP STRBP STT3A STT3B STXBP2 STXBP3 SUB1 SUGP2 SUGT1 SUPT16H SUPT5H SUPT6H SYNCRIP SYNGR2 TAF15 TAGLN2 TALDO1 TARDBP TARS1 TBCB TBCD TBL1XR1 TBL2 TBL3 TCERG1 TCOF1 TCP1 TECR TES TFAM TFRC TGM2 THOC6 THRAP3 TIAL1 TIPRL TK1 TKT TLN1 TMED10 TMEM33 TMEM91 TNIK TNPO1 TOMM40 TOP2A TOP2B TOP3B TPP2 TRA2B TRIM25 TRIM28 TRIM56 TRIP6 TRMT1 TRMT2A TSR1 TTC27 TTLL12 TUBA1B TUBB TUBB4A TUBB4B TXN TXNL1 TXNRD1 TXNRD2 U2AF1 U2AF1L4 U2AF2 U2SURP UAP1 UBA1 UBA2 UBA52 UBAP2L UBB UBC UBR4 UBR5 UFD1 UGGT1 UGP2 UNC13D UNC45A UPF1 UQCRC2 URB1 URB2 USO1 USP10 USP14 USP15 USP39 USP5 USP7 UTP14A UTP15 UTP20 UTP25 UTP6 VARS1 VAT1 VCL VCP VDAC1 VDAC2 VDAC3 VIM VPS26A VPS29 VTA1 WARS1 WDHD1 WDR1 WDR12 WDR18 WDR3 WDR36 WDR4 WDR43 WDR46 WDR5 WDR75 WDR77 XPO1 XPO5 XPO7 XPOT XRCC5 XRCC6 XRN2 YARS1 YBX1 YBX3 YKT6 YTHDC1 YTHDF2 YTHDF3 YWHAB YWHAE YWHAG YWHAH YWHAZ ZC3H11A ZC3H14 ZC3H18 ZC3HAV1 ZC3HC1 ZFR ZMPSTE24 ZNF14 ZNF326 ZNF638 ZRANB2

Column: NIHMS1546343-supplement-sup_tables.xlsx-SupplementaryTable2-ext_gene
Caption: spectrometry using stable isotope labeling by amino acids in cells (SILAC) (Fig. 2a and **Supplementary Table 1**)
Genes (1114): AARS1 ABCB10 ABCE1 ABCF1 ABCF2 ABCF3 ABHD16A ACACA ACBD3 ACIN1 ACLY ACO1 ACOT7 ACOT9 ACSL3 ACSS2 ACTG1 ACTN4 ACTR2 ADAR ADH5 ADK ADNP AFG3L2 AGL AGPS AHCTF1 AHCY AHNAK AHSA1 AIFM1 AKAP8 AKAP8L AKR1C2 ALDH18A1 ALDH9A1 ALDOA ALDOC ALYREF ANAPC1 ANK1 ANKHD1 ANKRD17 ANKRD28 ANP32A ANXA1 ANXA11 ANXA2 AP1G1 AP2A1 AP2B1 AP2M1 AP3B1 AP3M1 APEH APEX1 API5 APRT AQR ARAP1 ARCN1 ARF1 ARF3 ARF4 ARFGAP1 ARFGAP2 ARHGDIA ARHGEF1 ARHGEF2 ARL8B ARPC2 ARPC4 ARPC4-TTLL3 ASNS ATAD3A ATG7 ATIC ATP13A1 ATP1A1 ATP2A2 ATP5MF-PTCD1 ATP5PB ATP6V1A ATP6V1B2 ATP6V1H ATPAF1 ATXN2L AUP1 BCAP31 BCAT1 BCCIP BCLAF1 BIRC6 BLVRA BLVRB BMS1 BOLA2 BOLA2B BOP1 BPNT1 BRIX1 BROX BTF3 BTK BUB3 BYSL BZW2 CACYBP CAD CALR CAP1 CAPN1 CAPRIN1 CAPZA1 CAPZB CARM1 CAT CBS CCAR2 CCDC9 CCNT1 CCT2 CCT3 CCT4 CCT5 CCT6A CCT7 CCT8 CDC27 CDC37 CDC73 CDK6 CDK9 CEBPZ CELF1 CELF2 CFL1 CHAF1B CHD1 CHD4 CHERP CHORDC1 CHTOP CKAP5 CLIC1 CLTC CLUH CMAS CMTR1 CNBP CNDP2 CNOT1 COLGALT1 COPA COPB1 COPB2 COPG1 COPS5 COPZ1 CORO1A CORO1B CORO1C CORO2A CORO7 COTL1 CPNE1 CPNE3 CPSF1 CPSF3 CPSF6 CPSF7 CPT1A CRNKL1 CSDE1 CSE1L CSK CSTF2 CSTF2T CSTF3 CTH CTPS1 CUL1 CUL3 CUL4A CYB5R3 CYCS CYRIB DARS1 DAZAP1 DCAF13 DCAF7 DDB1 DDI2 DDOST DDX1 DDX10 DDX17 DDX18 DDX19A DDX19B DDX21 DDX23 DDX24 DDX27 DDX39A DDX39B DDX3X DDX3Y DDX47 DDX49 DDX5 DDX50 DDX51 DDX52 DDX54 DDX56 DDX6 DHCR7 DHX15 DHX16 DHX29 DHX30 DHX36 DHX38 DHX8 DHX9 DIMT1 DIS3 DKC1 DLAT DLD DNAJC11 DNAJC2 DNM2 DNMT1 DNTTIP2 DOCK11 DOCK8 DPM1 DPP3 DRG1 DYNC1H1 DYNC1I2 EBNA1BP2 ECPAS EDC4 EDF1 EEF1A1 EEF1G EEF2 EFTUD2 EIF2A EIF2D EIF2S1 EIF2S2 EIF2S3 EIF2S3B EIF3A EIF3B EIF3C EIF3CL EIF3D EIF3E EIF3F EIF3G EIF3H EIF3I EIF3J EIF3L EIF3M EIF4A1 EIF4A2 EIF4A3 EIF4B EIF4G1 EIF4G2 EIF4H EIF5 EIF5A EIF5A2 EIF5AL1 EIF5B EIF6 ELAC2 ELAVL1 ELOB ELP3 EMC1 EML4 ENO1 EPB41 EPRS1 ERAL1 ERCC2 ERLIN2 ESYT1 ESYT2 ETF1 ETFB EWSR1 EXOSC10 EXOSC2 EZR FADS1 FAF1 FANCI FARSB FASN FASTKD2 FASTKD4 FASTKD5 FBL FDPS FEN1 FERMT3 FIP1L1 FKBP4 FKBP5 FKBP8 FLII FLNA FLNC FLOT1 FLOT2 FSCN1 FUBP1 FUBP3 FUS FXR1 FYTTD1 G3BP1 G3BP2 G6PD GALNT2 GANAB GAPDH GAR1 GART GATD3 GCN1 GDI2 GEMIN4 GEMIN5 GET4 GFPT1 GGCT GHITM GLO1 GLRX3 GML GMPS GNAI2 GNB1L GNE GNL2 GNL3 GPATCH8 GPI GRSF1 GSPT1 GSR GSTP1 GTF3C5 GTPBP1 GTPBP4 GUF1 H1-2 H1-5 H2BC1 H2BC12 H2BC12L H2BC13 H2BC14 H2BC15 H2BC18 H2BC5 H2BC9 H3-3A H3-3B H3-4 H3-5 H3C1 H3C15 H4C1 HACD3 HAT1 HBE1 HBG2 HBS1L HBZ HCFC1 HDAC1 HDLBP HEATR1 HK1 HMBS HMGCS1 HNRNPA0 HNRNPA1 HNRNPA1L2 HNRNPA2B1 HNRNPA3 HNRNPAB HNRNPC HNRNPD HNRNPDL HNRNPF HNRNPH1 HNRNPH2 HNRNPH3 HNRNPK HNRNPL HNRNPLL HNRNPM HNRNPR HNRNPU HNRNPUL1 HNRNPUL2 HSD17B10 HSD17B11 HSD17B4 HSP90AA1 HSP90AB1 HSP90B1 HSPA14 HSPA1A HSPA4 HSPA4L HSPA5 HSPA8 HSPH1 HUWE1 HYOU1 IARS1 IDE IGF2BP1 IGF2BP2 IGF2BP3 IGF2R IGSF9B ILF2 ILF3 IMMT IPO5 IPO7 IQGAP1 ISOC1 KARS1 KDM1A KHDRBS1 KHSRP KIF11 KIF2A KIF2C KIF4A KIF5B KPNA2 KPNB1 KRABD2 KRR1 KYAT3 LARP1 LARP4B LARP7 LARS1 LAS1L LASP1 LBR LDHA LDHB LGALS1 LIG1 LIG3 LIN28B LMAN1 LMNA LMNB1 LRBA LRPPRC LRRC47 LRRC59 LSM2 LTA4H LTV1 LUC7L2 LUC7L3 MAP4 MAPK1 MAT2A MATR3 MBNL1 MCCC1 MCM2 MCM3 MCM4 MCM5 MCM6 MCM7 MDH1 MDN1 MFN2 MKRN2 MLEC MOGS MOV10 MPP1 MRPL12 MRPL13 MRPL16 MRPL2 MRPL37 MRPL41 MRPL45 MRPS15 MRPS23 MRPS5 MRPS7 MRPS9 MRTO4 MSH2 MSH6 MSI2 MSN MT-CO2 MTA2 MTHFD1 MTREX MVD MYBBP1A MYDGF MYH10 MYH9 NAA10 NAA11 NAA15 NAA25 NAA50 NACA NAE1 NARS1 NASP NAT10 NBAS NDC1 NEMF NGLY1 NIFK NKRF NMD3 NMT1 NNT NOA1 NOB1 NOC2L NOL10 NOL11 NOL6 NOLC1 NOMO1 NOMO2 NOMO3 NONO NOP14 NOP2 NOP56 NOP58 NPEPPS NPM1 NRDC NSA2 NSF NSUN2 NSUN5 NUCLEOLIN NUDC NUDCD1 NUMA1 NUP133 NUP155 NUP160 NUP188 NUP205 NUP210 NUP214 NUP37 NUP88 NUP93 NUP98 NXF1 OGT OLA1 OSBP OTUB1 OXNAD1 OXSR1 P4HB PA2G4 PAAF1 PABPC1 PABPC4 PABPN1 PAFAH1B1 PAICS PAPOLA PARN PARP1 PC PCBP1 PCNA PCYT2 PDAP1 PDCD11 PDCD6IP PDIA3 PDIA4 PDIA6 PDLIM5 PDLIM7 PEBP1 PES1 PFAS PFKL PFKM PFKP PFN1 PGAM5 PGD PGK1 PGM2 PGM3 PHB1 PHB2 PHF5A PICALM PITHD1 PKLR PKM PKN1 PLAA PLK1 PLRG1 PNN PNO1 PNP POLD1 POLDIP2 POLDIP3 POLR2A POLR2B POLR2H POLR3B POP1 POR POU2F2 PPA1 PPAN PPAT PPIA PPIB PPIG PPIL1 PPIL2 PPIL4 PPIP5K2 PPM1F PPOX PPP2CA PPP4C PPP6C PPWD1 PRDX1 PRDX2 PRDX6 PREP PRKCB PRKDC PRMT1 PRMT3 PRMT5 PRP4K PRPF19 PRPF31 PRPF40A PRPF6 PRPF8 PRPS1 PRPSAP2 PSAT1 PSMA1 PSMA4 PSMA6 PSMA7 PSMA8 PSMB5 PSMB6 PSMC2 PSMD1 PSMD12 PSMD13 PSMD14 PSMD2 PSMD3 PSMD6 PSMF1 PSMG1 PSPC1 PTBP1 PTBP3 PTCD1 PTCD3 PTPN1 PTPRC PTRH2 PUF60 PURA PWP2 PYCR2 RAB10 RAB11A RAB11B RAB14 RAB1A RAB1B RAB21 RAB2A RAB35 RAB3GAP1 RAB3GAP2 RAB5C RAB6A RAB7A RAB8A RAC2 RACK1 RAD50 RAE1 RALB RALY RAN RANBP1 RANBP2 RAP1B RARS1 RAVER1 RBBP4 RBBP5 RBBP6 RBM10 RBM12 RBM12B RBM14 RBM15 RBM17 RBM19 RBM22 RBM25 RBM26 RBM28 RBM3 RBM39 RBM4 RBM4B RBM5 RBM6 RBMX RCC1 RCC2 RCL1 RECQL RELA RHEB RHOG RHOT1 RNH1 RNMT RNPEP RO60 RPA1 RPF2 RPL10 RPL10A RPL11 RPL12 RPL13 RPL13A RPL14 RPL15 RPL18 RPL18A RPL19 RPL21 RPL23 RPL23A RPL24 RPL26 RPL26L1 RPL27 RPL27A RPL28 RPL29 RPL3 RPL30 RPL31 RPL34 RPL35 RPL35A RPL36A RPL36A-HNRNPH2 RPL37A RPL4 RPL5 RPL6 RPL7 RPL7A RPL8 RPL9 RPLP0 RPN1 RPN2 RPP30 RPS10 RPS11 RPS12 RPS13 RPS14 RPS15 RPS15A RPS16 RPS18 RPS19 RPS2 RPS20 RPS23 RPS24 RPS25 RPS27 RPS27A RPS3 RPS3A RPS4X RPS5 RPS6 RPS7 RPS8 RPS9 RPSA RPSA2 RRM1 RRM2 RRP12 RRP1B RRP9 RSL1D1 RTCB RUVBL1 RUVBL2 SACK1A SACM1L SAE1 SAFB SAFB2 SAMM50 SAP18 SARNP SART1 SBDS SBNO1 SDHA SEC13 SEC22B SEC23B SEC24A SEC24C SEC31A SEC61A1 SEC63 SEH1L SELENBP1 SEMA4B SERBP1 SERPINB1 SERPINB6 SERPINB9 SERPINH1 SF1 SF3A1 SF3A3 SF3B1 SF3B2 SF3B3 SFPQ SFXN1 SLC1A5 SLC25A1 SLC25A10 SLC25A11 SLC25A13 SLC25A18 SLC25A21 SLC25A22 SLC25A3 SLC25A5 SLC25A6 SLC2A1 SLC2A14 SLC2A3 SLIRP SLTM SMARCA4 SMARCA5 SMARCAD1 SMC3 SMC4 SMCHD1 SMPD4 SMU1 SND1 SNRNP200 SNRNP70 SNRPA SNRPB SNRPD1 SNRPD2 SNRPD3 SNRPF SNRPG SNRPN SON SORD SPCS2 SPCS3 SPEN SRM SRP68 SRP72 SRPK1 SRPRA SRPRB SRRM1 SRRM2 SRRT SRSF1 SRSF10 SRSF11 SRSF2 SRSF3 SRSF4 SRSF5 SRSF6 SRSF7 SRSF9 SSB SSR4 SSRP1 ST13 STAT1 STAT3 STAT5A STAU2 STRAP STRBP STT3A STT3B STXBP2 STXBP3 SUB1 SUGP2 SUGT1 SUPT16H SUPT5H SUPT6H SYNCRIP SYNGR2 TAF15 TAGLN2 TALDO1 TARDBP TARS1 TBCB TBCD TBL1XR1 TBL2 TBL3 TCERG1 TCOF1 TCP1 TECR TES TFAM TFRC TGM2 THOC6 THRAP3 TIAL1 TIPRL TK1 TKT TLN1 TMED10 TMEM33 TMEM91 TNIK TNPO1 TOMM40 TOP2A TOP2B TOP3B TPP2 TRA2B TRIM25 TRIM28 TRIM56 TRIP6 TRMT1 TRMT2A TSR1 TTC27 TTLL12 TUBA1B TUBB TUBB4A TUBB4B TXN TXNL1 TXNRD1 TXNRD2 U2AF1 U2AF1L4 U2AF2 U2SURP UAP1 UBA1 UBA2 UBA52 UBAP2L UBB UBC UBR4 UBR5 UFD1 UGGT1 UGP2 UNC13D UNC45A UPF1 UQCRC2 URB1 URB2 USO1 USP10 USP14 USP15 USP39 USP5 USP7 UTP14A UTP15 UTP20 UTP25 UTP6 VARS1 VAT1 VCL VCP VDAC1 VDAC2 VDAC3 VIM VPS26A VPS29 VTA1 WARS1 WDHD1 WDR1 WDR12 WDR18 WDR3 WDR36 WDR4 WDR43 WDR46 WDR5 WDR75 WDR77 XPO1 XPO5 XPO7 XPOT XRCC5 XRCC6 XRN2 YARS1 YBX1 YBX3 YKT6 YTHDC1 YTHDF2 YTHDF3 YWHAB YWHAE YWHAG YWHAH YWHAZ ZC3H11A ZC3H14 ZC3H18 ZC3HAV1 ZC3HC1 ZFR ZMPSTE24 ZNF14 ZNF326 ZNF638 ZRANB2
